Gene lists read by software from the paper's tables and supplementary files (Rummagene). Names were converted to human gene symbols, whatever the organism studied; row order is not kept.

Genes (8): PELI2 WASHC4 PPP1R9B SMARCAD1 H1-2 H2AZ2 MACROH2A1 HRNR
Column: Table4.xlsx-Protein_changed_CA46-Unnamed_1

Genes (39): TACC3 CYCS PEBP1 DNAJC3 CEBPZ F13A1 ITSN2 PIP4K2C TIMM17A BCL7B SCYL1 RRP12 SLC4A2 PLS1 CFAP100 CD2BP2 PPP1R21 SURF6 VAV1 SLC29A1 SERPINA7 BAG4 TOR3A OTUD4 DDX3X ITIH2 CCS BIRC6 R3HDM4 CALU OGFRL1 AP1S1 HLA-A HMMR SEPTIN1 COX6C USP10 GOT2 ANKLE2
Column: Table4.xlsx-Protein_changed_CA46-Unnamed_4

Genes (24): PLS1 CD72 AP1S1 POM121C AAGAB CYCS CCS TIMM17A CLIC4 H1-2 SEC14L1 CEBPZ TPM2 DESI2 AURKA VAV1 BAG4 CD2BP2 R3HDM4 HLA-A PEBP1 SET MCFD2 HMMR
Column: Table4.xlsx-Protein_changed_CA46-Unnamed_7

Genes (43): TIMM17A DESI2 EIF3G DNAJB4 CFAP100 GRAMD4 COG1 LARP4 CYCS MYCBP2 AARSD1 SEPTIN9 POLR2D DDX3X HLA-A LDLRAP1 SRSF5 H1-2 BCL7B MIF MCFD2 ATP5MC1 SET POM121C BAG4 SURF6 CCS WASHC4 TPM2 LRSAM1 HAT1 PEBP1 ZNF326 CETN2 H2AX AP1S1 SOD1 OGFRL1 CD2BP2 R3HDM4 DBI COX6C CEBPZ
Column: Table4.xlsx-Protein_changed_CA46-Unnamed_10

Genes (164): MRPL57 MRPS9 OAS2 CFAP100 TIMM17A MRPL15 NDUFS4 SPC25 MRPS2 NDUFS2 AFG2B TIMELESS KIF22 CYCS CBS MVP M6PR MRPS5 PTBP2 YARS2 HBA2 AFTPH HMGA1 BRAT1 NDUFV1 TTK DBI RARS2 NUB1 FANCI MYC CLSPN MT-ND5 EIF2AK2 MRPL41 WARS1 ISOC2 NT5C3A MRPL20 MRPL13 H2AC21 NDUFV2 CCNA2 ISG15 UBE2S CIP2A MRPL22 DDX3X MRPS24 OXA1L CARS1 UQCR10 VPS13A POLE2 MRPL48 NDUFS1 MTPAP PEBP1 CENPH UHRF1 TACC3 GTPBP10 MRPL11 AHSG IFIT2 MRPS23 GARS1 GSN DAP3 MTO1 MRPS31 GRAP AK6 MRPS7 NDUFAF3 NDUFS3 BST2 MRPL38 KNSTRN NOA1 PRORP MRPL24 TMSB4X UBE2L3 C3 MRPL16 NDUFA6 IFIH1 MRPL32 MRPL27 F5 PPA1 TIAL1 MRPL37 MORF4L1 MT-CO2 NCF1 DHX38 MRPL45 COX7A2 RNF213 FKBP3 BDH1 GCSH AARS1 MRPS12 FASTKD5 MRPS35 ERAL1 DNAJC30 MRPL9 CD83 CHEK1 MRPL28 NDUFA5 STAT1 IFI16 CNN2 MRPL44 CKAP2 GGA2 NDUFAB1 SMAP2 NDC80 NUSAP1 UROD MANF VIM MRPS34 APOC3 ASNS SAMD9 MRPL40 TPX2 DTX3L METTL17 TK1 PYCR2 KIF20A MRPL49 SDHAF2 JCHAIN ISG20 CHAC2 WDR76 RAP1A MRPS14 GC MTFP1 PSAT1 GOT2 COX5B FN1 LUM PTCD3 AURKB MRPS17 MRPL21 COX5A UBE2L6 MRPL14 RB1 MRPS33 IFIT3
Column: Table4.xlsx-Proetin_changed_Raji-Unnamed_1

Genes (21): PRDX4 UBE3C FCRLA SET GOT2 ATP5MC1 DDX3X SLC25A1 PSAT1 HMGA1 APOC3 BTF3L4 C4BPA TRAFD1 UBE2L3 FXR2 LDHAL6B SEPTIN9 RRP8 OXCT1 UBE2N
Column: Table4.xlsx-Proetin_changed_Raji-Unnamed_4

Genes (6): SET PSAT1 STT3B KRT10 UBE3C GFM1
Column: Table4.xlsx-Proetin_changed_Raji-Unnamed_7

Genes (11): BTF3L4 GFM1 DDX3Y KRT10 DDX3X MDH1 ATP6V1G1 PRDX4 UBE3C LRRC53 PSAT1
Column: Table4.xlsx-Proetin_changed_Raji-Unnamed_10

Genes (727): ITGB8 MICOS10 ACSL3 RPS6KB2 OR51D1 CEP83 PFN3 LDAF1 CDK5 EED ULBP3 SLMAP NOP14 HMGN2 TPP2 SLC5A1 RPE SNX11 RBM6 ZFAND3 PTH DNTTIP1 OR2T27 SRSF3 CAPN5 NR2C2 CDK18 RBMS1 MEIG1 ZNF274 MBD4 INSR PRAMEF20 DUS2 EIF3F USP4 CAMLG SPAM1 LMAN1L MZT1 CNOT8 TCF4 KRTAP10-4 NKAPL FN1 CDCA7L MCC CCNG2 CSDE1 CCIN TAFA2 TBP SOAT1 TMEM256 FUT4 CD38 ACSL1 NPIPA3 GNAT2 DSTYK RCE1 KDM4D PRPH MAPRE3 OR6C75 NHSL2 BORCS6 VPS13A THAP4 DUSP19 CEMP1 ARHGAP15 LNP1 IMMT BIRC2 TRIP12 GPNMB METTL4 DNPEP DNAJC3 TNFRSF6B ALG9 RASSF10 LRPPRC GTF2F2 KRTAP10-10 SRD5A1 DCAF15 BNIP5 SRSF7 WDR81 LOXHD1 FFAR1 DNM1L ENO1 MISO1 NPEPPS CHRAC1 RC3H1 MRPS24 ANKRD17 NUTM2A DTX4 KARS1 TXNDC8 LEF1 KHDRBS3 KCNC1 DSC3 PDE3A SOX4 ARHGEF1 PLA2G2A PARP6 AP2A1 NLRC4 ODC1 LTA4H ATP1B3 LCN10 CTBP1 ZNF652 PHF23 MYO1F LMOD2 CNKSR1 DBF4 C1orf105 ZNF783 CACYBP IFT54 CELF5 JAML KBTBD7 RELL1 FBXO44 SOX6 ECM2 HOXA9 ZNF184 ACACA GTPBP10 UBE2J1 MARK2 FAM13B FRS3 RB1CC1 DGAT2 XKR6 RNASE1 OR2A42 IL16 CCDC171 MOSPD3 SLC2A7 ZNF232 TUBGCP5 ATG101 PFKP DENR IL1RAPL2 STOX1 RSRP1 GAL3ST4 PFKFB2 COX10 NOTCH4 RCCD1 C3orf70 MUC15 ZNF77 KCNG4 CIAPIN1 OR10J5 DR1 F11R EIF4G2 GLI3 SLF1 EDN2 TRAPPC3 MPHOSPH8 OR4K17 KLHL34 TXNDC17 PC LCE6A DDX24 GAGE2A SLC12A7 NIT2 KGD4 NFATC2IP RIC8A C1orf94 NMRK2 EDF1 CDHR2 PRR32 LRATD2 ZSCAN20 STMN4 OR4A5 TRMT1L MAP3K4 MC2R LLGL1 VOPP1 TLNRD1 PI15 OR5I1 NUDT11 CTCF UBA6 CUL3 LIN28B DHX30 RASAL2 IFT52 ABCC6 MN1 VIP GRAMD2A EXPH5 RRAGC SRGAP2C OR8I2 SLC4A2 CCND3 RNF111 SUCLG1 TSHZ3 NME1-NME2 PGK2 OR8B4 UNK BAG6 CAV2 HAX1 ADAMTS8 ZYX PCBP2 SPATA31D1 CANX BCL11A PPP2R1A MYH4 MOAP1 GGCX LAYN AGPAT4 KIZ ZNF19 SOWAHC SPATA4 WWP1 RSRC2 XKRX PKD1L3 CYCS PKD2L2 PKDCC SHE TXNRD1 SPI1 RCOR1 FAM43B ECT2L HMGB4 CHMP6 PIP4K2A FLRT3 IL17RE WDR36 LILRB2 FBN1 CCM2 NR1H2 ATP6V1H ATRX VWA5A TMED10 MRFAP1L1 HDLBP PRTG C1orf54 PKD2L1 ZIC1 SLC34A3 C5orf22 DGAT1 TPT1 ERVV-2 PRKD2 ANAPC11 CTNS RIT1 HAT1 HSPA9 NFKBIA ELOA2 GTPBP1 PXDN SAMHD1 FIBP UQCC3 PLIN3 ADGRF3 MED10 BACC1 GTPBP2 AARSD1 TMEM132D AUP1 PRODH2 IST1 CCR3 FHDC1 SH3YL1 SYCE2 MEOX1 GPR180 PXDNL STRAP MAP3K7CL ZBTB7B HMBS F12 APBA2 SLC39A10 FRMD8 RXRB COA7 BACH2 MARCHF7 TMEM184A RPL18A CBY1 LZTS1 ADAM20 THUMPD3 KRTAP16-1 POLR2K SLC38A3 PLEKHA2 EPRS1 OR2M3 MID1IP1 WIPI2 SLC36A2 UBE2N GLE1 TUFM PHTF1 MRPL11 ATP1A1 CDCP1 KRIT1 CHD8 ATF4 SLC12A9 INSC ZRANB1 NCOA1 IKZF1 HUS1B LRP1B ASGR2 ADAD2 TRAF3 HIGD1A CISD1 IRAK1 SLC25A20 PRR22 SLC7A5 EIF4G3 MGA ZNF615 SEMA6D CSNK2A3 DZANK1 HNRNPA2B1 DCUN1D2 PTEN RNF150 YARS1 LRRC30 LCN8 ESYT1 CDC37 MIF4GD MIER1 CDK2 ZNF507 HCAR1 PLA2G2E FOXK2 MED27 TRAF2 H2AC15 GGA1 BPIFA1 SLC26A9 SEMA6C GCA CYP11A1 ACER1 GPATCH11 CHPF2 HTR2A ODF1 SCN8A ATP10A TMCO5A RELB FGF3 B4GALNT2 RHBDL2 PSMD4 PSMB11 GP1BA OTUD5 AMDHD2 RABL2A PCGF6 DAPK3 CSK ZSCAN32 ROCK2 GTPBP4 SLC30A8 CD33 CHCHD3 CLCN5 TASL BIRC6 ESAM NQO1 MYBPC3 AFDN RPL26L1 COMTD1 RCL1 ULK2 SPATA46 THOP1 STARD10 MCEMP1 KIF23 TOM1L2 ELOVL1 FOXK1 MVB12B CASTOR2 LAPTM5 KIAA0586 TMEM101 LY96 SLC16A10 UTP23 TOX4 TRIM29 EPC2 OR2A1 MRPS33 RHOA ZCCHC13 PIMREG RBMX2 FSTL3 OSBPL11 APOBEC2 TFE3 ZDHHC8 RNF145 CDKL3 GPR39 ZRSR2 COL21A1 EIF2AK4 C18orf32 CERS3 MCTS1 MRPL16 WFS1 APBB1IP IRX1 PRRC2A NUP50 CETP SLC35F4 NXT1 BNIP3 CHP1 CHAC1 ATP5PD ITLN1 CNTNAP5 GMEB2 B3GNT8 ABCC8 SUZ12 SARS2 VDAC1 TLK2 GIMAP4 LAMC2 CCDC86 BBS1 TIAL1 GATD1 COMMD3-BMI1 FAM193A PNMA8B CALD1 IFRD1 KDM4C ZNF598 ISCU BAIAP2 CFAP68 SERPINB5 MLLT10 ATG9A SLC38A4 HSPA12A OR8U3 ATP5MJ ZNF320 RFTN2 HARS2 NEBL MRGPRX4 SLC35G3 SUCLA2 RPL36A PPARGC1B STC1 C6orf120 PDE7A TSC22D2 ZDHHC5 TXN ADAMTS14 YES1 OPA3 ATG7 CHMP1A STAT6 RPL36A-HNRNPH2 POU1F1 TNFAIP3 ZNF217 RNASEK MBLAC1 EZH2 OR11A1 PPP1R8 ALKBH5 DCUN1D1 NXNL2 FBXO7 PLEKHA3 MTARC1 MICOS13 UBE2D3 TIMCC GDPD3 ADAM12 UBAP2L FLNB DLL1 COQ8A HMGB2 STIP1 ACTRT3 RHOC CDC37L1 RIF1 SRSF8 HNRNPK C8A ERG28 ABCC1 GTF3C1 TRIM7 BEND7 QRICH1 POC1A ZNF727 CIBAR1 MT1H GPN2 FNIP2 ZNF416 PARL TBCD GABRR2 STOML1 KIF26B GPAT4 TICAM2 XKR7 TIMM8A NFKBIZ DLX6 MCM9 SPATA6 CELA3B KRI1 SLC5A12 BPIFA2 IL20 MRI1 FKBP1A BTN2A1 FASTKD5 RRP36 ATAD3C DDX43 SLC6A6 STAC MIDN ADK PROK2 LRWD1 ARHGAP32 TIPIN OR2T10 CHGB UBD KCNQ2 PRKAR1A DEGS1 TRIM17 RGS14 CSPP1 MATR3 CENPN C1orf198 TMEM140 PIGO ITPKB DDX39B ZBTB10 HSP90AB1 RRM1 FASTKD4 CHST5 SENP5 PTCD2 CFAP61 CEP20 LRPAP1 RAB13 HILPDA NPHP4 TMEM109 ZNF165 CLK3 NRDE2 CD2AP RPS13 GADL1 NPIPA2 RAB11FIP3 AJAP1 OR10G7 DOCK3 UBE2D2 ZBTB35 MMP1 RPRD1B SBF1 RFFL DHRS12 ADSL HTR3E CPPED1 UBXN2A TRIM54 CTSG TCEA1 ARRDC3 RGS22 KEAP1 SEC22B PDSS1 VCAN UGT8 PUSL1 RD3 UBTF HCN4 SRGAP2B GASK1B LTBR PCNX3 PPHLN1 TSHR MED6 STMP1 CNOT2 MIPOL1 NPY2R LAMTOR4 PTPRM SP1 HACD4 COA5 KLHL24 PCLO ANKRD36 ZFP41 VARS2 SHC4 GET4 PITPNM3 SMG8 TTN GAS1 RIOX2 XPOT HLA-DRA SGF29 ALDH3A2
Column: Table5.xlsx-Synthetic_Lethal-Gene_Name

Genes (898): THSD1 MAFB ANXA5 GPRC5D OR51G2 GSR TAPBPL NUDT17 CACNA1B TMEM213 AVPI1 SUPT6H LMNB2 APAF1 DHX35 ZCCHC8 RALGAPB ARID1A GPR174 MTA1 HYAL4 YY1 WBP4 DLAT CTSL NDUFS3 PRR14L GAGE12J TPMT EME1 LPCAT4 CREB1 GSTO1 SYNGR2 ZNF275 SPA17 WDR88 ACAD9 C2orf68 CYP26C1 CDKL4 NKIRAS1 FDPS CDS1 NT5C1B-RDH14 MPC1 SLC25A22 TCEANC ECRG4 SLC38A1 USP44 GPR173 GID8 RPL35 ATF1 CLTA SLC25A1 NEK3 G2E3 FAM228A KCNJ11 TGOLN2 TESPA1 PRPS1 CD36 C4BPA CTDNEP1 GALNT1 GZMA KHDC4 RSBN1 PRMT3 GDA SETD1A WDR4 ICA1L RUBCN LMAN2L GID4 IPPK NFAT5 MDH2 GSTM5 CDH18 ABCD1 CDC20B NDUFAF7 SYNPR BMS1 TGFB2 IER3IP1 ZNF226 NMBR PDGFD MCMDC2 SKIC2 MUC16 RFK DAND5 CT83 OR4Q3 ZNF521 EFNA2 PPA1 MSRB1 PIAS4 POLA1 BABAM2 IRX3 CMAS RBM22 PIM3 PRSS27 PDHB BEAN1 ADIPOR2 ERMN IL22RA2 MYL10 PRKCD C2orf72 MIS12 STAR CA8 PIP SAYSD1 NDUFAF6 ZNF593 ZNF655 AHCYL1 NRXN1 LRR1 HSPH1 ZNF254 TBC1D3E PI4KB GK5 TCEAL6 GLUL YJU2 CDH19 TMA7 NDUFS7 EMC4 NETO1 AHDC1 HOGA1 NT5C2 SF3A2 RBMXL3 FPGT EIF4B MRS2 GPCPD1 DLX3 MYO5B CIPC ARCN1 TREML4 NUP155 NCOR1 FEZ2 ALDH18A1 SCYL2 BPIFB2 GOLM2 VDAC2 HSDL1 AP1S2 AGL MYL4 C21orf91 PPP2R5E UQCC2 OSBPL9 MMGT1 PLPPR4 CCDC83 IL38 RPS5 ZBTB1 GSS NOTCH3 SLC50A1 CCDC93 SNRPB2 CEP192 KRTAP17-1 GNAI2 RHOBTB1 FAM120A VGLL3 PTBP1 PUS7 DLEC1 BAK1 ALG2 VSTM5 HLA-DQA1 PACSIN1 INSYN2B CDX2 CLINT1 CCDC126 MAGEA1 FDXACB1 CTSO GPR150 ECHS1 SLC33A2 CALHM5 QTRT2 TESK1 ZFY SF3B3 LUC7L3 NUFIP2 KRTAP15-1 MBD3 SAP30 SEPTIN3 EDRF1 MYO9B GPR155 BSG DCAF16 SPTLC2 WDR83 METTL14 OR2AP1 SEL1L MAP1LC3B2 CAPRIN1 KLF1 F2RL3 LIPC PHF8 DNMT3B OR10A5 GARIN3 SNAI2 SSTR5 NUDCD1 RAPGEF6 NRSN1 MTA2 KREMEN1 STIL INTS12 SNRPF ZBTB39 ELF4 EMC3 OCIAD1 GATAD2B PDHA1 PAX8 NREP TXLNB MDH1 KTI12 RRM2B CLN8 C4orf17 HNRNPD MDN1 KANSL2 NDUFA1 LMTK2 ARGLU1 NUB1 MDFIC ARRDC4 ANKMY2 SPATA22 SRSF4 EIF3G ZNF383 LRRTM3 FEM1A BAGE4 COPS7B CNBD1 ALKBH6 C4orf33 GPR15 OR10A3 SPMAP1 FXYD1 AQP1 ZNF350 TMEM230 CDV3 COQ10B RXYLT1 CDC73 GNG5 SIX6 MBNL2 TMSB15B LGALS8 H4C7 CRYAB SF3B2 PLEKHG2 HS1BP3 TEX261 TNFRSF19 KPTN PCDHB1 ZNF408 RMP64 FFAR2 CST8 TBC1D3H ISG15 GPR15LG C10orf90 F9 DEPDC5 HTR3A TOP1MT CCR2 EIF1AX SSR1 ZAR1 CFAP45 YJU2B SCD PEX5 FAM25C SRPK1 CITED1 ZNF813 PRM2 DDX46 PGRMC2 MAEA RAPSN SNX24 SUMO2 TMX1 SCLT1 SYMPK ALMS1 PPP1R18 SLC31A2 KANSL3 MCCC2 CD79B ASXL3 SARNP CHD1 C6orf136 VPS72 MS4A10 ZNF180 METTL6 AKT1 SLC52A2 KCNRG PIBF1 NUP188 ELF1 GPS2 H2BC15 SLC38A2 APPBP2 PCF11 NDE1 COPS4 PRDM15 ICA1 DAZAP1 HEATR3 DENND10 SIX4 MEN1 CORO1C GNL2 HNRNPF DDX1 RMND5A PFN1 SLC25A33 FNBP1 MFSD11 FMNL2 NIPAL2 CCDC62 SEMA6A PRMT9 TUT4 GPR171 UBTD1 FAM25G DDX3X AKR1A1 USP17L10 CTAGE9 NKTR FH SMOX SESN1 TMEM217 SRCAP CARD19 TBC1D3I PEX1 CNGA2 CGA B4GALT6 IFI35 ZNF619 SLC25A44 TBC1D3L ITGA2B TMEM127 TPGS1 H2BC14 BMP4 FNDC8 PKNOX1 PODXL2 NKX2-5 TRIM64 ABHD5 SLAMF8 S100PBP CNOT1 CD69 CCDC157 PAN3 RANBP9 YBX1 OAF PAX2 TBC1D24 KRT73 WSCD2 GPATCH2 DSTN WIPF2 ZNF573 PEX2 CD83 AGPAT2 ANXA3 MKRN3 WRAP53 PAEP BRAP SPZ1 METRN CTLA4 KCNF1 BTRC NFE2L2 JPT1 SLC35A2 ZNF146 BAGE3 DNAJC24 COXFA4L2 FAM193B MMD DMRT3 STX17 EIF3A ACSL4 PIK3C2G CS CXCL6 TPX2 KIAA0319L ERGIC1 DONSON LYPD6B ENTR1 ZNF766 TBC1D3K ITPK1 GH2 LRRC34 NOAZFP SLC25A36 SAP30BP SEPSECS RALA MFN1 RPA2 ZNF846 AP3D1 POLR2H NFE2 OXR1 ELP2 LRRC57 AADACL2 UBQLN1 SLC16A1 RFX1 EIF3B CTNND1 PHOX2A HSD17B4 WDR26 IL1RAPL1 H2AC14 DRC3 DNAJC5G RBM26 CTIF APOA4 ZNF385D UBE2E3 ZNF852 ERICH6 ZNF214 HIVEP3 BAGE5 TBC1D3 CENPF SLC44A3 SP9 HABP2 CDK14 ATP8B2 APCDD1L IL17A ACOX3 CALHM3 KIF18A PA2G4 OSGIN2 MCIDAS DNTTIP2 PWWP2A PSME3 EMC2 SRSF6 SLC66A1 SGMS1 JMJD6 LEMD1 RABL3 SEMA6B NLRP2 RNF2 DNAJC10 HGH1 EDAR SNX21 PALM2AKAP2 FAM180B EIF4G1 TMEM106C WIF1 PITPNB KMT2D NDUFS5 IRF2 UCK2 DPH3 PRAMEF10 RPS6KC1 SACK1G PITX3 UBAP1L STEEP1 PEX7 CHN2 KMT2B SUB1 ERI1 SPTSSA OR2S2 ITFG2 PABPC3 ZNF670 EIF2S1 GNAS NDUFB2 STYXL1 LYN GCLM ATP5MG ILF3 SMYD3 AIMP1 EIF4H IQCC SLC36A1 CLTB NADK MBNL1 USP10 BRI3 TFAP4 HCFC1 DPH6 AP2S1 TIA1 UGT2B28 ECT2 APOBEC4 ARHGAP9 SERBP1 DNASE1L3 HSPA4 HSD17B8 ADGRG4 ZBTB21 NDUFA11 COX7A2L G3BP1 PHF1 WDR20 SNRPB AKT2 CAPN2 PTGES3 SLC1A5 TNRC6B DENND1A TNFRSF1B GLS BAX ITPRID2 G6PD LYZ F13B SPRY3 RPL23 EIF2AK1 NMD3 CCDC120 EIF4ENIF1 NCKAP1 KCNK10 PATE1 OR10X1 OR10H3 YTHDC2 PCGF1 FLAD1 NTAN1 GPR22 NUP214 IVNS1ABP KRABD2 ATP8A1 MESP2 RNF187 BRD2 CFAP91 RUBCNL ARMC9 CPB1 SLC6A3 POLR2E GPR63 KCNJ13 ENAH OR5AP2 SPTLC1 STAC3 RPL4 SFTPA1 IER3 TIMM21 CD19 DPH1 PRIM1 PRKACA SAMTOR SLC7A11 ZNF583 KRTAP26-1 HSD17B11 C6orf62 NUDT7 KANSL1 FRYL PI4K2B ZBTB7A PDS5B TBC1D3F DHX36 DENND4A LIPT2 GPATCH8 CASP4 CTAGE4 TTC33 FTHL17 SOS2 AGPAT1 GCLC SWT1 PCYT2 SON SELENOI PRDM16 SLC7A1 SLC10A1 SNRK SGO2 NAA20 CPA2 CCDC144A URM1 MARVELD3 VKORC1L1 CD79A NDUFB4 CASP8AP2 MEST CCDC91 IL9 NATD1 GABRP GNE DTNBP1 BTAF1 S1PR2 REXO1 ARHGDIG SV2A NEK2 SNU13 LDLRAP1 TTC5 MBD2 VWC2L NPIPB5 CYB5B TSLIG3B ERG CHST8 RNF5 LARP1 BAP1 KCNIP4 FAM217B CHST11 STARD7 MRRF PDP1 MYH7 NPIPB3 ZNF365 EMC8 BLOC1S4 LDLR NDUFA13 MTRR GSG1L2 AQR CCDC125 CRLF1 ZHX2 SURF2 ZNF273 PTDSS1 PLA2G7 RBM7 MTHFR TENT5D ZFP69 GPRASP2 TUBA1B GATAD1 OR2L5 PTPN14 MYOZ1 AMHR2 SAMD11 RPL13 ITSN2 ZNF680 SLC38A12 USP47 SF3A3 PIK3CD MSMP PLAAT5 RBM38 IKZF2 NICN1 FBXO42 C19orf73 ATAD2 TPM2 PPP1CC NR2C2AP SLC20A1 NRF1 SMIM5 H2AZ1 SKIC3 FXYD5 IRF1 SZRD1 ETNK1 HDAC3 GSK3A QKI IPMK GPT2 PPM1B FA2H BAGE BAZ2B PPP6C CDC50A RBM48 XPO7 TXNIP PUM1 YTHDF2 H2AC8 MPC2 LOXL2 PPARG ARF4 FBXO11 RHOH CLP1 PRRX2 CDC45 ANKRD52 NUP133 RCC2 HCFC2 USP1 ARID4B NUBPL TNFRSF4 ACOT7 UBE2H SNX14 RAD17 BRD1 ACO2 COX15 XAB2 MS4A13 VAMP5 MGAT1 GATAD2A COPG1 CRY2 ELP6 HIF1AN KRTAP10-6 WNT6 ZNF101 NPRL3 QTRT1 COL25A1 TFIP11 ZNF622 VCF1 TNKS2 GAK OXER1 RIIAD1 CSRNP3 ARHGAP45 CENPV PDS5A OPTN KLRF1 KCTD2 PNPLA2 SERAC1 ZNF563 FOXD1 CKLF-CMTM1 OR1L1 DYNC2LI1 DAGLA RANBP3 NDUFA3 NRXN2 C9orf78 SLC25A23 TMEM178A EXOSC9 APBB2 TNFSF15 RBM4 CMBL RBM27 EIF5 CTU2 SH2D4A
Column: Table5.xlsx-Rescue_Genes-Gene_Name

Paper: PMC12325266
